Paper: PMC5851557
Gene lists read by software from the paper's tables and supplementary files (Rummagene). Names were converted to human gene symbols, whatever the organism studied; row order is not kept.

Column: pone.0193552.s009.xlsx-sheet1-S5_Table_Protein-coding_gene_list_in_different_model_profiles_of_STEM
Caption: model profiles (colored in figure, Bonferroni adjusted P values ≤ 0.05), respectively (Fig 3A, **S5**)  Protein-coding gene list in different model profiles of STEM.(XLSX)  Click here for additional data file
Genes (550): TSPAN3, RNF144B, RNLS, PDE6D, PDE4B, ANXA4, DCAF4L1, SMARCA2, NCKAP1L, TNIK, LTC4S, ZFYVE27, VPS41, PLCB4, BANK1, ST8SIA4, PLEKHO2, TMEM154, MAX, CIAO2B, CNR2, TMEM37, SCYL3, SMYD2, GPR183, CD1D, SCIMP, HTATIP2, PARP3, GATM, CLEC17A, TAF4B, PPP3CA, KCNAB1, SMPD2, IRAK2, VCAM1, UFM1, LYSMD2, UBE2J1, ACBD4, RABEP2, CD96, STARD3NL, S1PR1, PRKACB, NQO1, KLF12, GDAP2, GPR15, TRIM34, HARS2, METTL9, TMEM140, HSD17B11, KCNE1, ANGPT1, IL7R, CD22, SLC25A12, SELENOK, SERP1, GPD1L, AK1, OSTM1, INKA2, TMEM74, PLOD1, ATP10D, RBKS, ACSF2, FCRL4, CNN1, PNKD, METTL21A, MNDA, STX5, CEMIP2, CYP2U1, CTLA4, MRPS21, FCER2, SQOR, GGT7, HMSD, AGA, DDIT3, BUD31, SAMSN1, S1PR4, CSTB, TMEM120B, TXK, P2RX4, POLR3C, TRIM41, ARHGAP25, HSPA2, HSD17B14, RUFY3, HMOX2, RAB29, AKAP5, DTNA, STAMBPL1, ERLEC1, SERPINB9, CCR4, PHF11, PRELID2, TSLIG3C, PTPN9, BRK1, TMEM106A, EIF4E3, TBX21, SULT1C4, TOX4, NFKB2, PBXIP1, CRACDL, RGL1, CD69, TAF7, CIITA, PYGM, IKZF2, FBXO25, PIK3CG, CNOT2, ARPC2, MTERF3, CCNG1, PPCDC, PHACTR1, TMEM50A, LNX2, ZNF366, ZNF671, SH2D1B, HYCC2, CDS1, AKTIP, PLAAT3, VTI1B, ZC3H12D, SLC22A5, FGD2, CCDC93, TMEM156, SLC25A20, PXK, ARL8B, SIRPB2, TMEM62, SLAMF7, CREB3, SNAPC5, PRKCQ, ELL3, TPM2, NR1D2, SETD3, PLEKHB2, TRAF3IP3, ITIH3, ALDH1B1, FCSK, GRB2, RILPL1, DHRS9, PEX2, SMIM19, CYFIP2, GMCL1, LRRK1, ADORA3, PIP4K2A, SLC50A1, XRCC5, TDRD7, RHOF, GMPR, CSRP1, ABLIM1, EVL, CAMKK2, FNBP1, GGACT, OSBPL9, SPCS1, KMO, RNF145, LEPROTL1, SCNM1, JAML, MAN1A1, HPS3, WWOX, AFAP1L1, ING1, CREG1, CYLD, ITK, DPY30, TANK, NHLRC3, MPEG1, RAB4A, LTB4R2, DENND1B, CEPT1, RAB2B, B4GALNT2, CHSY1, RALGPS2, PRKCZ, IL12RB2, CTSL, CDC14A, ARHGAP30, ARHGAP9, FMO4, TICAM2, PYURF, HSPA8, ABI1, CTSC, TBCC, TRAF5, CAMLG, RNF130, SPAST, PRKAG1, SWAP70, CHMP3, SUMF1, SPOCK2, RPIA, NDRG1, GIMAP2, ECI2, HCAR2, SPG21, CMBL, F2RL2, MSRA, TTC13, CLDN10, GNS, TNFSF13B, KLHL2, BLNK, PPARG, AGO4, CIAO1, RPL23, ARV1, TPD52, SP140, BPNT1, TRAT1, PURA, FGD3, RPS27, DEFB1, DISC1, CD79A, RNF4, ARHGEF3, CEP44, MICAL1, LACTB2, SNUPN, RAB11FIP1, SLC33A2, RASSF1, POMP, TPM3, CD180, TNFAIP8, ZBTB18, ACOX3, EOGT, GIMAP8, ANKRD13A, KLHL7, IRAG2, IKBKE, SLC35F2, ATG16L2, SH3GLB2, TTC39C, LY9, IRF2, AVPI1, NR2C2AP, UFC1, PARP12, CD200, EIF3K, FGGY, DTNB, PALMD, METTL14, ITGB7, SEC23B, ASL, DYNLL2, GPSM3, VAMP8, CASP8, RBL2, TFPI2, ARL6IP5, PLEKHA2, PSAP, AKAP11, TESK2, QKI, SLAIN2, GSAP, KCNA3, SLC15A3, CD37, DDHD2, EXOC1, MRAP2, BTG2, IL18, TPST1, TMBIM6, RUBCNL, UBE2E2, PES1, PHF1, BIN1, UST, AHCYL2, MTMR12, CHPT1, CFH, LGALS3, RNF19B, SPINT2, ICOS, TEN1, MPP7, NDRG3, PCED1B, SAP30L, CD5L, HPSE, THEMIS, PDCD1LG2, ECD, TLR1, CEP63, DOCK2, LY96, SGPL1, MOB3C, PYGL, PHC3, RASGRP3, PPP2R5B, KLHL6, PTPRJ, PCBP4, SERINC1, SLC66A3, DNASE2, CR2, CASP10, SLC17A5, MAP3K1, AGAP2, OXSM, CHDH, GPR108, DIPK1A, SLAMF6, ACAD11, NPRL2, ME3, MAP3K5, HMGN4, DDX55, PACSIN2, HERC3, ENOSF1, TRAPPC2L, RGS2, PYGB, TSPAN4, SCIN, SLC39A8, MAP3K8, CAMK2D, CLASP2, SLC12A9, ING4, ICAM1, ERAP2, TMEM176B, MSRB1, PYDC1, PEX10, FRMPD1, MANBA, LYRM7, SH3BGR, B3GAT3, NDUFAF2, GALT, FTL, FADS3, TMEM125, FCRL1, CIB1, MIEN1, TGFBI, GK5, TLR10, PHF20, SLC35D2, CREM, ANXA1, PNMA1, MPST, PPM1M, MGAT3, FCMR, PRR13, RRM2B, LMBR1L, PRCP, IFI27, EVI2B, SNRK, PRRG2, OSBPL1A, MALT1, TRAPPC4, HOMEZ, SCPEP1, PARP8, HYAL1, NCF2, EIF2AK3, CXCR5, TRIM21, ABCB1, MCOLN1, NIF3L1, ASAH1, SFT2D1, NR1H2, GCNT3, CR1, BCL2, RHOH, KLF15, NTN4, ZNF565, MTFR1L, CPXM2, CYB561A3, EZH1, STK4, STT3A, ATP6V0A2, ARL16, AOC3, IKZF3, CHST11, FUCA2, MSR1, ITGAL, ZMAT3, NCOA3, MOB3A, MGLL, TMED2, B4GALNT1, CD302, TMEM86A, CBX7, BTG1, C5AR1, SAMHD1, SLC31A2, RUFY1, NKG7, ATG3, PLCB2, RNF215, AARD, CLINT1, PTGER2, TENT2, LRRC8B, GPR137B, RASAL2, CTNNAL1, SLC35G1, WASHC2C, JCHAIN, NEIL1, PAK1, RNF135, OPTN, RAB24, DKK1, FAS, WDFY4, ART3, IST1, EDEM1, LRRK2, CADPS2, VAV3, S100B, LYSET, PRUNE2, KCNIP1, ASPA, DAPK2, MED7, MS4A1, CLIP4, PFKFB4, ABHD14B, ECH1, ADA2, TESPA1, RUNX3, GABPA, PTPRO, ST3GAL2, RBM6, ANKRA2, DHRS1, OTULINL, RARRES1, LAX1, HSD11B1, RETSAT, TCIRG1, TBC1D4

Column: pone.0193552.s009.xlsx-sheet1-Unnamed_1
Genes (445): OGFRL1, MED11, ZMPSTE24, CDC42SE2, GNG2, ARL11, ANKRD22, MYLIP, SLCO2B1, PTPN1, TOR3A, CMKLR1, WDR55, NGDN, GMFG, PAM16, GSDMD, SKAP2, TNF, ATP6V0E1, ZNF622, BMAL1, BIRC3, ITGAX, CLEC2D, AP5B1, TIPE2, RASGEF1B, ZNF710, SULT1A3, CTSA, IGSF6, HYPK, FFAR2, EPB41L3, TNFSF9, MRPS33, SLC25A28, SGK1, SCML4, CDA, COA8, CEBPA, SP100, MRPS10, RPL27, ITGB2, PLAUR, DYNC1I1, HAVCR2, VNN2, SECISBP2, OSBPL11, RNASET2, ARF1, FKBP15, ZNF830, PLAU, TAF11, FCN2, FAM111A, MAFB, CFLAR, NCF1, TMEM176A, AIF1, TIGAR, COX19, AGTRAP, SGPP1, SNAPIN, INSIG1, NDFIP2, CD9, PLD3, LFNG, RDH11, CCL21, TMEM9B, SELENOP, MSMB, PILRA, CLTB, ARSB, COPB1, AKR1B1, CD300A, APOBR, GFI1, CASP4, LGMN, CD86, PTPRE, LAPTM5, ERO1B, MRPL52, FYB1, RGS18, CCR1, LACTB, STX7, SRGN, PIK3CD, ARHGAP15, CCR7, TP53INP1, CA13, CD244, FBXO10, H4C9, IMP3, NOSIP, ENSA, JUNB, SLC7A7, RNASE6, TXNIP, LRP10, SMARCD2, IGFBP7, RPL36A, DNAJC3, ARPC4, PTGS1, YPEL3, LAMTOR1, COL8A1, PLA2G4A, WDFY1, MSC, PET100, CALCOCO2, NFKBIZ, LYRM1, TSPAN31, RGS1, COX7A1, ACTR3, VTI1A, SYF2, RAMP1, IKBKB, CXCL16, APPL2, MERTK, RGS4, LRPAP1, PSMA6, P2RY13, ZNF276, NT5C2, ESRRA, PARP14, TESC, LTB4R, DBI, FKBP2, SEMA4A, DOK1, CX3CR1, CLEC3B, ENPP2, ADA, RASL11A, THY1, DAPL1, CAMKK1, GRK3, DENND11, ATF3, FCER1G, GNG10, SARAF, BNIP2, ABHD5, NEK7, LMBRD1, SCFD2, SH2B3, STARD10, MS4A4E, HDAC10, PAEP, RAB21, MATK, ADAM17, CTSB, NDRG2, ACSL5, CIDEB, FABP5, HSD17B7, HPGD, MAT2B, CENPV, PDLIM4, TMEM51, SIRT7, SPIC, ANKRD10, RNF13, ADAM9, ELOF1, ARPC5, CYRIA, FGL2, SSBP1, IL10RA, ACP5, RRP36, ISM1, NOP16, SDS, ACTG2, PAF1, P4HA1, APP, ITPKC, MNAT1, CXCR2, PSEN2, CDC42, IL17RC, TTC1, MFSD1, TXNDC17, PTGER4, TNFSF13, COCH, SLC25A4, NOSTRIN, ZBTB24, ME2, CTSZ, UQCR11, CYTIP, MS4A6A, NAT9, DNAJA2, IFITM2, SIGLEC6, MYO1F, FUCA1, DSE, EMC6, LCP1, CD300LF, PSEN1, STEAP4, CMTM6, ZNHIT3, C1QA, CSF1R, NR1H3, PLBD1, FOLR1, COA4, DDOST, RGS3, NDUFAF3, S100A14, SUMO2, TMEM128, C4BPA, LAIR1, LPCAT2, SAR1B, PSTPIP2, TLR4, CNOT11, IDH3A, M6PR, DCTN5, H2AC20, PPP1R14A, GTPBP8, TBC1D2, PTPRC, NDUFB4, PIM3, SDCBP, PMAIP1, DUSP10, SLC30A7, SNX24, PLPP1, GRAP, PREX1, BTD, MYADM, ARID5A, TIPARP, TBC1D8, DRAM2, ADGRE1, C1R, MARCO, CSF2RA, ETS1, SPI1, SLC61A1, IRF3, RFTN1, ALOX5AP, CD80, TMED7, KANK1, SZRD1, NCF4, TRPM2, LITAF, MRPL39, PLPP3, TXNDC15, ATP5ME, CEBPG, HEXB, G6PC3, GTF2F1, GYG1, STMN2, PFDN2, RCSD1, DHPS, CTSS, IER2, GIMAP4, DUSP1, STK38, TLR2, ADGRG6, ADRB3, JAK1, LEF1, IL15, CARD19, P2RY14, CTTNBP2NL, STK17B, MRFAP1, MAN2B1, TGOLN2, DUSP2, ADGRE5, BLOC1S6, VNN1, ACP2, LDLRAD4, MCFD2, SDHD, CDH2, TNFRSF9, ARFGAP3, LCP2, TOR4A, DAZAP2, INPP4A, STAP1, MED10, AMACR, FAM32A, THEMIS2, KIAA2013, UTP11, NUB1, MOB1A, TMEM59, DPP4, CAP1, CTSH, CXCL12, PIK3AP1, RRAS, IL10, CD53, TAGLN, ANTXR2, ICAM3, PITPNC1, KLF9, ITM2B, GPR132, PDXK, MGAT2, HMGCS1, CCL19, EFHD2, HCST, TMEM115, ACAA1, TMCO1, BCL6, TTC32, GPN2, MCL1, CANX, TMED5, TYROBP, LIPA, STX11, CPT1B, HCLS1, PRKCD, PTPN6, ABRACL, STAT3, MRPS34, GOT1, KYNU, ORMDL2, ARAP2, KLF13, ATP6V1C1, SCN1B, VAMP4, TNFRSF11A, RELT, EIF4EBP1, SELL, IFNGR1, C1QC, LSM14A, BET1L, CYSTM1, PIGH, NARS1, ATP6V0D1, ADGRE2, GNG11, CD300LG, GRN, FBP1, TMEM87A, DPM3, SIGLEC14, SELENOS, ADRB1, GINM1, PLXNC1, CD82, HSPA5, ERAP1, DOCK8, RAB20, C5AR2

Column: pone.0193552.s009.xlsx-sheet1-Unnamed_2
Genes (291): RINL, CD3E, TOMM7, P2RY6, ZBP1, CELA1, NDUFS5, FGR, MX2, COMMD4, HVCN1, UBE2L6, PLA2G2D, P2RX5, LSM1, DHX58, METTL25B, MRPL24, LAMTOR4, CXCL10, CD38, CST1, TTF2, STX4, HERC6, FCGRT, NUGGC, COX5B, GBP4, CD79B, PFDN5, BATF, SS18L2, PLEKHO1, AKAP7, FCRL3, NAPSA, PSMC3, SPN, SAMD3, KBTBD8, ISY1, CYRIB, UNC13D, CMPK2, IFIT2, ISCA2, SSH3, GBP5, CASP1, PREB, NMI, HERC5, SELENOW, RPS28, HSP90B1, ABHD6, MICOS10, PFN1, LENG1, FYN, LAMTOR2, DFFA, NDUFA3, IFI44L, CD72, BRMS1, RSAD2, TST, RPL30, CALHM6, COX6C, RFX5, GLIPR2, CCDC50, NAGK, PNKP, DAPP1, SIRPG, PIGF, NAAA, CCL4L2, SLC25A38, CRTAM, MX1, PTGDR, KXD1, BASP1, GBP1, DNPEP, CD2, KLRG1, NPC2, GCHFR, RPL35, PDCL, COXFA4, COTL1, PFKP, OAZ1, WARS1, LTB, SNX11, COX6B1, LAP3, CDIPT, CLU, PPP1R9B, ABT1, ISG15, IDO1, LGALS9B, RAB32, UBD, TMSB10, TAF12, AQP3, ATP2A3, GBA1, HMCES, NIBAN3, TEC, DRAM1, PPA1, OAS2, PTPRCAP, XAF1, CLEC4F, ELF1, AOAH, IFI44, IRF1, IFIT3, B3GNT3, SLC2A6, UBAC2, MAFK, STAT2, CD3D, C2, RAB19, PARP9, AOC1, ACOT8, YIPF1, POLR1D, GBP6, CCDC51, PARP10, SEC61B, TRIM5, RAB4B, ATP6V1F, RTF2, LRCH4, CD19, UQCRHL, AP1S1, B2M, RPL14, TRADD, B9D2, GPANK1, GBP2, ZDHHC13, NDUFC1, GZMA, MEA1, PPP1R12C, ITGAM, COMMD9, GLRX, RABAC1, DTNBP1, LAT, IRF7, ARPC3, TXNL4A, GLIPR1, HSH2D, SNX20, TWF2, RPUSD3, OSTF1, COX7A2, KHK, HK3, TRAFD1, RPL36, LPXN, CCL3L3, ABHD3, CST7, APOE, SLFN11, STAT4, CORO1A, PLEK, NDUFB1, ARL6IP1, UBA7, FCRLA, RPS21, PSMD4, CD48, KLRK1, ZAP70, IL15RA, PLAC8, BID, SDF2, EZR, PSME1, ANXA5, CD247, PCBD2, ARPC5L, CCDC88B, CD40, IL12RB1, INPP5B, AMPH, FKBP4, DERL3, ENO3, ACYP1, SERF2, RFXANK, FXR2, CCL17, ERH, RASSF7, CD1A, RIGI, DPP7, TNFSF10, CD274, PRKCH, CD6, COX6A1, TNFRSF18, CD3G, IFI30, PSME2, ISG20, HOPX, LCK, PFDN6, RASGRP1, IRF9, CYP2J2, TMA7, CDC26, HSD17B4, NUBP2, DDX60, CXCL9, PRR5L, BOLA1, PGAM2, TMEM71, OAS1, NDUFS6, HIGD2A, BECN1, BATF2, CDK5RAP3, PSTPIP1, YWHAG, CCL5, PTPN22, SDHC, XCL2, SNX21, BCL2L14, DDTL, TRIM36, ARF6, STAT1, RPS29, OR51E1, GRAP2, MZT1, MRPL10, RIDA, KLRC2, MRPS14, HDAC1, RILPL2, CAMK4, GM2A

Column: pone.0193552.s009.xlsx-sheet1-Unnamed_3
Genes (242): B3GLCT, NCAPH, PAQR4, EMID1, IGFBP2, HDAC11, ABCB10, MMP16, GRB10, PPP2R1B, SLC41A1, GAB1, SYNJ1, KLF16, HLX, GPR146, UROS, SLC22A23, WFDC2, TMEM63B, COL1A2, SLC2A8, AGPAT2, PYCR1, CTPS1, FANCD2, LMNB2, APEH, NANOS1, APBB2, TIAM2, CD58, COL18A1, CDC6, HECTD4, GFRA2, CENPT, ASPM, KIFC1, ALDH18A1, USP7, FAM117A, UBE2O, MINPP1, LOX, FBL, CUX1, UHRF1, FBN1, NUP160, EPS15, YBX3, HAS2, MYH10, CIT, ADAM12, MCM2, CDCA3, PCBP1, ASF1B, DDAH1, PCBP2, LIG1, CCNF, CD34, PABPC4, MYCN, SLC19A1, PODXL, ZFP36L1, RNF10, TAF4, DOT1L, PBK, TIAM1, COL3A1, CDCA2, E2F1, IGF2BP2, ST3GAL3, PRND, TROAP, NASP, HTRA3, PABPC1, B4GALT5, ENDOD1, PCDH10, DEUP1, INCENP, GALNT17, RAB3IL1, FAM110B, CUL4A, DIAPH3, VPS13D, TPX2, FHDC1, CDK5R1, KMT5A, ELK3, TXNRD2, DNMT1, ZYX, NARF, KIF22, NPRL3, SMO, MAD2L1BP, CCNB2, UBE4B, PTN, PXDN, NPM3, RNF123, SYBU, NREP, METTL13, HBA2, PFAS, CRAT, ABCB6, ARHGAP21, GPR19, LHFPL2, CDON, TTLL4, AURKB, CPOX, GSTCD, AUTS2, PCK2, ACHE, CLEC14A, ACAP3, SFXN3, HACD4, SSRP1, CLEC1B, ATXN2L, KRT8, COPS3, LMNB1, AP2A1, SGO1, MICAL2, AHCY, KDR, CRISPLD1, HJURP, SLC1A5, RMI2, VWF, CHAF1B, ARID1B, MYC, GSTO1, GJA4, NAPG, C1QTNF6, MATN2, TMEFF2, MCM4, PPOX, ITGA2, BCL2L13, ICAM4, BCL6B, ESPL1, DMTN, TMEM131, UBE2C, E2F7, NCAPD2, LUM, PGRMC2, PCDH12, NEK2, SERINC2, SLC25A15, PYY, LARP1, THSD1, JOSD2, ADIPOR1, CNOT6, TMOD1, ARL10, OGN, CDK6, ZNF367, KRT19, NRM, RAD23A, EPOR, CD276, POLR2A, ATG9A, NUP188, ITGA2B, FOXO3, GTPBP2, ARHGAP28, RCC1, PAICS, ASNS, CHODL, H1-10, GINS3, SERPINH1, BARD1, ST6GALNAC2, ARHGAP23, STXBP1, NCAPG2, TUBB4B, KHSRP, TRRAP, PPAT, KIF20A, EZH2, FECH, DCLK1, TSKU, AGO2, CDC20, BCL2L1, FANCI, ADAMTS2, RBM38, TMEM45A, WEE1, PPP1R15B, SEPHS1, H1-5, COL4A2, LOXL4, WASF2, SPARC, TOP1, BRD3, CITED4

Column: pone.0193552.s009.xlsx-sheet1-Unnamed_4
Genes (146): PLAC9, EDNRA, KIF27, THSD7A, NRP1, ADAMTS9, GRID2, DACT3, SEMA6D, FAT3, CAV1, PLK2, PPP3CB, UACA, TRPC1, MECOM, PRPF8, SESTD1, COL6A3, LAMC1, LOXL2, CALCRL, GPC1, NCOA6, FRZB, INSR, EP300, GSTM3, EIF4EBP2, CCNJ, BTBD3, BICC1, ASH2L, GJA1, NPNT, GSK3A, NEGR1, SMAD6, ZC3HAV1L, LRRC3B, PEAR1, LRIG3, PLCE1, CCDC62, IGF1R, SOS1, GARRE1, MMRN1, EDNRB, BMPR1A, ADGRL2, TWIST2, TLX1, LRRN3, PRKD1, SRRM2, STXBP4, NECTIN3, MMRN2, EIF1, P3H2, ATIC, LRRC4C, EMCN, TRPC6, MAPRE2, TUSC3, ADAMTS1, VCAN, ELOVL7, PRRC2C, PPP1R1B, SYPL1, SH3PXD2B, VEGFC, FLT4, GPC6, ZKSCAN8, CNTLN, GPHN, COL5A2, PPP2R2A, VEGFA, TCF21, TSHZ2, ZNF385D, NES, ADGRA2, CACHD1, PROM1, PPFIBP1, KPNA3, LAPTM4B, CISH, NOVA1, SCAF4, UGGT2, COL21A1, ANKRD50, MYEF2, WDR86, BMPR2, ECM2, IPO11, GULP1, NR2F2, MYO6, EFNB2, ARG1, YAP1, WT1, NPR2, RHOJ, RHOBTB3, FERMT2, TSPAN6, PTPRG, ARHGAP29, RFX3, LAMA2, EPHA4, YPEL1, TCERG1, HEYL, ZBTB10, ADNP, QSER1, FAT1, PTPN13, PPP1R9A, FNBP1L, RAPH1, DTWD1, TJP1, LUZP1, PLSCR4, TMEM200B, HIVEP1, CTDSPL, H1-0, DACH1, RCOR1, HOXB2, CDKL1, DHX9, NF1

Column: pone.0193552.s009.xlsx-sheet1-Unnamed_5
Genes (246): ELOC, XPO7, FBXO5, UBE2K, HMGB2, BLVRB, NIPBL, CDKN3, GLRX5, GUCY1A1, DRC8, SELP, XPO1, DSTYK, NFE2, ANKLE1, BUB1, E2F8, SLC4A1, HSP90AA1, POLE2, ESCO2, KIAA0586, HMBS, PPP2CB, DNA2, DEK, TAL1, TFDP2, FEM1B, RBBP8, ADAMTS6, REEP1, CEP162, MBOAT1, F5, EPDR1, DCK, RANBP10, CDC7, HBM, DNAJA4, ROGDI, NUDT12, RB1CC1, FANCM, SUZ12, SORT1, MPHOSPH9, SOX6, RNF152, RBBP6, CEP70, EIF2AK1, LIN54, HAUS3, KIF3A, WDHD1, NCAPG, TRIM24, AMD1, PIK3CB, CDO1, CPEB4, HDAC2, PPP6R3, CSPP1, ARMC8, PSME4, FBXO9, MAT2A, UBXN2B, SASS6, ARF4, STOM, KIF11, EIF5B, RB1, NCOA4, BTRC, CENPE, MEIOB, SLK, RHAG, KNL1, MED12L, PARPBP, RALB, LGR4, PDE3A, SRSF8, LMBRD2, DENND4A, TIA1, ATAD2, FEM1C, DNAJB2, EPB42, DLGAP5, NSRP1, AASDHPPT, CHD1, ARL6IP6, TRIM59, CCDC88A, LTBP1, PDIK1L, CMAS, MTBP, CEP192, KEL, FRRS1, CLSPN, SRSF4, DNM3, HEY2, SYNE2, CENPF, USP1, TRAK2, CHAC2, PIGQ, YOD1, MOB1B, SBSPON, NCKAP1, SGCE, HMMR, ARL4A, BCL2L15, SLC25A37, PKN2, GCLM, ALMS1, RFK, CENPK, CEP97, DCAF6, TBC1D15, ITSN1, GNAI1, GCLC, BCAS3, MFSD2B, NUF2, TRIM10, CCNA2, ARHGEF12, HEMGN, EPB41, KIF15, MST1, WDR26, GPSM2, LRP12, ASPN, CEP83, CACNA2D1, NBEA, AHCTF1, RBL1, ZBED5, FRYL, CKAP2, TBCEL, COL19A1, RHCE, LGALS8, IFT80, SSBP2, DDI2, PRIM1, SKP2, TRIM37, RASSF8, KIF20B, AGBL1, PLCB1, ARHGAP11A, HAUS6, VCL, DCUN1D1, NCAPD3, MSL2, UROD, DYRK3, CCSER1, SMC3, GCFC2, METAP2, FBXO30, PSMD12, HNRNPA3, EEA1, USP6, KIF23, DSCC1, PARVB, USP38, ZNF507, MYB, ANLN, SSX2IP, CCDC14, TMX1, THBS1, MXI1, E2F4, ZNF146, GMPS, PRDX2, DOCK7, TMPO, KIF18A, YPEL4, DPY19L1, RAD21, YWHAH, TFRC, BNIP3L, SMC2, TRIM58, FAM151B, SMC4, TGFB2, SGO2, CAT, GAS2L3, RFX7, TEX14, KLF3, MEST, SPINK4, RGCC, SEMA3D, RIF1, CEP78, FTH1, PLK4, NUP54, CHMP2B, CCNE2, HERC1, RGS16, FAM3C, LRRCC1

Column: pone.0193552.s009.xlsx-sheet1-Unnamed_6
Genes (477): CASTOR1, TECPR1, SEMA7A, ARHGDIB, NDUFB9, BICDL1, SEC61G, AKNA, TCN2, HYOU1, LRRFIP1, MYO9B, PPIB, CHMP2A, KCTD11, CCM2, GMPPB, IL27RA, PGAM1, IGSF8, ST14, JTB, SH3BP1, CD5, RBCK1, AIP, AIFM2, PPP1R16B, SYS1, KHNYN, BAK1, FKBP11, CCDC71, DHRS3, ACADS, IL6R, IMPA1, ABHD14A, SLC75A1, PLEKHJ1, STING1, PAMR1, UBXN11, GMIP, YKT6, ARHGAP27, NEK6, CYTH4, THAP3, VASH1, NFKBIL1, PPP6R1, HDDC3, SSR3, MCUB, MTFP1, AEN, TKT, ADCY7, BLOC1S4, FCRL5, ARPC1B, AP1G2, PDLIM2, TNIP2, SLC43A2, CDC42SE1, GIMAP6, SLC38A10, EEF1B2, GNAI2, RPL38, GPATCH3, ZBTB7B, CYB561D2, TNIP1, CCR9, SUSD3, CRELD1, CD63, PDK1, PARVG, SYTL1, SUMF2, CORO7, PPM1F, CNPY3, FES, ERP29, VPS37B, VPREB3, SRPRB, CHRM4, GGA2, INPP5D, TBC1D10C, SPSB2, XBP1, YIPF3, PIH1D1, SPATA13, CHCHD10, SPNS3, CD44, TMEM91, TRABD, METRNL, KIAA0930, FICD, SELPLG, DUSP5, EHD1, TRAF2, PI4K2A, BORCS6, RANGRF, MOGS, CFD, RER1, PRKCB, NAGPA, SFMBT2, EML3, PHLDA3, GNPDA1, ACAP1, DTX2, HACL2, HSD17B8, ROMO1, SUPT4H1, HTRA4, ZBTB9, GADD45B, RPP25, ABTB3, HIP1R, TMEM141, TNFSF11, GLUL, CHI3L1, MPV17L2, APMAP, JAKMIP1, FCRL6, GIMAP1, MPI, ADCY4, TMEM134, PDIA6, PTK2B, FERMT3, SEMA4D, ORMDL3, GRK2, NUDT22, ST6GAL1, CMTM7, ACVRL1, SMOC1, ABR, CD27, SSR2, NDUFA2, FAM110A, IL34, BIN2, CRELD2, CSRNP1, FLT3LG, CXCR4, UBE2D4, GET3, GAB2, SKAP1, IRF5, SPRYD3, TIMM13, POLD4, ELOB, PTPN18, MVP, PHLDB3, SYNE3, RASAL3, PTPN7, FURIN, UBE2Q1, RAP2B, ROM1, ARHGAP45, MGARP, TPRG1L, CRYGS, FHL2, SCAMP2, PIK3R5, SLC49A3, CNDP2, PEPD, KBTBD7, ARRB2, SH3BP5, ARHGEF18, IFI35, PIK3IP1, LRRC14, ATRAID, CSK, MZB1, ITM2C, STX10, CORO1B, EML2, MFGE8, MYO1G, ABCG1, CYTH1, PLEKHF1, BATF3, SIGIRR, WDR83, ITGAE, MAN1B1, VAV2, CD8A, DOK2, TAPBPL, SGCA, GSTZ1, NFE2L1, SIGLEC10, GZMK, TRIM25, FUOM, SIL1, CDK5, RASSF5, NLRC3, CXCR6, HPS6, SLAMF1, UBB, ITGB4, VPS72, ZFAND2A, ADPGK, SRPRA, WDR91, GAMT, U2AF1L4, SIT1, RNF114, UBXN1, LAT2, CD83, SLC39A11, PRDX5, RPS6KA1, DTX1, DUSP14, BLK, CCR10, MGMT, SDF2L1, LMAN1, BCAS4, NUAK2, CHMP1A, SEC11C, BUD23, PVRIG, RIC3, TMEM39A, ZNF48, GCSAM, PMM2, RFFL, USF1, SLC35H1, IL18RAP, ALDH1A1, TRAF1, RAB11FIP4, TMED9, ZNF428, ZNF343, ZNF217, STK10, WSB2, SH2B2, RNF181, PSMG3, RAB35, WDR46, STK24, TPST2, GAA, PDIA5, FXYD5, SELENOF, DTX4, POLR3H, RNASEK, GLMP, CCDC12, TAPBP, TMEM109, C4A, RELB, PLXNB1, NABP2, DNAJB9, YDJC, RASGRP2, EGFL8, SLC37A2, S100A4, BCL11B, SYTL3, COQ8B, COPS9, YIF1A, NMRAL1, FCER1A, IFNAR2, URM1, AMBN, NFKBIE, HERPUD1, GNLY, MFNG, NUCB1, ALKBH6, PKN1, G0S2, IL16, ARL2, NEDD8, ST6GALNAC4, FASLG, CHST2, MAP3K3, PEX16, CD2BP2, CBX8, GPR55, PPP1CA, MAP4K1, ARHGEF2, CTSW, PGAP3, C1D, PRPSAP2, STARD3, ITPK1, CYB5B, SLC45A3, EXD3, CCDC69, PRF1, TMUB1, C4BPB, TAGLN2, FJX1, TTC7A, EDF1, AP3S2, SLC8B1, WIPF1, TMEM205, UBASH3A, RPS19, DGKZ, NFKBIA, ADGRG1, RNF5, SLC35B2, ABHD12, SMIM12, DERL1, VAV1, LAMP1, IL2RB, ARHGEF1, RARRES2, RRP9, CBX4, EMC10, UNC93B1, NUDT18, CCDC107, DGCR2, NHERF1, PAQR6, RASSF2, NFKBID, ANXA11, TMEM208, CUTA, CAPG, ICAM2, NRROS, DDX56, CHPF2, SSU72, CCR6, PITPNM1, LDLRAP1, QPCT, MRPS18A, RGS14, ZNFX1, JAK3, TMEM219, NSMAF, SSR1, C3, PDIA4, GPR68, PAFAH2, MGAT1, BHLHA15, AAMP, HSD3B7, TPI1, STK17A, DDRGK1, TTC38, TAGAP, RPL8, INPP1, ASPHD2, RIPK3, IL4R, TMEM222, ZNF839, GZMM, TREX1, DNAJC1, LIMD2, STXBP2, RIN3, FAM43A, STARD5, ABI3, ALDH4A1, SLC39A14, DDX49, TMUB2, TXNRD3, PPP1R18, IGFBP6, AMDHD1, DEF6, DBNL, MANBAL, KCNK6, NDUFB10, APH1A, CC2D1B, FBXO6, IER3, POLR2D, ZNF274, SQSTM1, SEC61A1, CD8B, FOSL2, EIF3I, CNP, KIAA0040, TNFRSF4, EDEM2, VPREB1, ECI1, IL21R

Column: pone.0193552.s009.xlsx-sheet1-Unnamed_7
Genes (73): DNASE1L3, RNASEH2C, TRPV2, WBP1, RNF122, IVD, RAB30, SMAGP, TIMD4, ARSA, BST1, RPS11, TNFRSF17, SLC1A2, ATF5, SLC41A2, GPRIN3, TP53I13, TMEM38B, STOML1, ANKRD37, SYNM, AAMDC, S1PR2, PRXL2B, TMEM203, PAX5, ABHD15, DTX3, TBC1D9B, SAT2, RPS9, SGSM2, CA9, RAC2, CD84, CD200R1, CAMK2G, TBC1D14, NECAP2, NPEPL1, GLCCI1, RNF170, CLEC4G, RPS27A, PNRC1, CD4, NENF, PDE7A, HMGCL, ALDH2, KIF21B, SFT2D2, RPS3, TKFC, SCG5, NUBPL, ZNRF2, GALM, RPS6KA4, PLA2G7, CNN2, ZCCHC17, PRMT2, PDE3B, AKR1A1, PROCR, COG4, CCR2, IL18R1, ST3GAL5, TMEM106C, HOGA1

Column: pone.0193552.s009.xlsx-sheet1-Unnamed_8
Genes (174): ABL1, GLI3, NGFR, LAMC3, RAB34, AFDN, ROR2, IGSF3, DCHS1, SHB, CHST15, TNRC18, CDH7, FKBP10, KMT2D, SDK2, PPRC1, CHST10, CLUH, AXIN2, DDR1, EMP2, COL6A1, SF1, EPHB2, XPO5, ZNF423, CNOT12, PTPRS, GATAD2B, EXTL3, FBLN1, PARVA, TWNK, TEAD2, CLIP2, CHD7, PLXNA1, DLG5, CDC42EP1, PDGFRB, BAG3, NOL4L, AMOTL1, SIPA1L2, WWC2, EML1, KIRREL1, PTPRD, RRAGA, SUFU, KIAA1217, FGFR1, PCDH1, SPP1, NPR1, RAB11FIP3, MYO10, FBLIM1, TRIL, SLC29A1, MMP2, ATN1, SEMA5A, USP6NL, AHDC1, KMT2C, TUBA1A, ADGRL1, BRPF3, TSPAN18, FAM222B, OLFML3, PLXND1, ZCCHC14, SDK1, OBSL1, DAB2, ENG, COL4A1, TNC, ANTXR1, EFEMP2, ZFPM2, DAAM2, SH3PXD2A, STOX2, MYBBP1A, SCARF2, MAP3K4, SMARCD1, AJUBA, COL13A1, DAB2IP, UNC5B, FAM193A, NIBAN2, TANC2, RHBDF1, MTCL2, SRCAP, GAS7, LTBP3, GPRC5C, THRA, FAM171A1, TULP3, VARS1, AGAP9, ZNF503, ADCY5, TEAD3, PLCD1, RGS12, GPX7, CARD10, MTSS2, ITGA3, CREB3L2, PTGIS, PHC1, CHERP, EHD2, BOK, RAI14, SEMA6A, MPZL1, PCDH17, PLCD3, NID1, SPTAN1, SETD1B, FZD4, MARK1, SLIT3, NEO1, CDR2L, ASXL1, CARM1, VSTM4, SULF2, ARID1A, ARHGEF17, TSC22D1, THSD4, NAV3, PTK7, EP400, HSPBP1, DZIP1, TNS2, BCL9, JUP, LRRC32, NTAQ1, CHST3, ZNF532, ERBB2, CAMSAP2, CASTOR2, COL26A1, MEGF10, ZFHX3, ANO1, PKP2, ECE1, TNFRSF19, SAV1, ADAMTS7, AGRN, MTHFD1L, CRTAP, IQSEC1, FARP2

Column: pone.0193552.s009.xlsx-sheet1-Unnamed_9
Genes (125): EYA1, PCDH7, TENM3, ZDHHC2, MAP1B, CERS6, PIEZO2, RBPMS, MIS18BP1, PDS5B, PREP, SOX5, ATRNL1, PLAGL1, LDB1, FBXO42, WNT5A, RERG, PTPRR, PALM2AKAP2, GPR161, PCGF2, SEC61A2, RAVER2, PCNX4, MIPOL1, RUNX1T1, UCHL1, LENG8, NID2, POU2AF3, PPP1R3C, ZNF462, COL14A1, GXYLT2, SVEP1, FLRT3, FRAS1, FBXL7, RND3, MAST2, FAM234B, SP2, EMB, HOMER1, DCN, NAALADL2, PDE7B, AKAP12, EGFLAM, SYCP2, FBLN2, LRRC28, FKBP14, KBTBD11, KIF2A, DHTKD1, CEP112, TRIM13, CYP1B1, FOXJ2, EFNA5, MPDZ, FLRT2, MBD5, RIMKLB, MEOX2, SCAI, BBS2, ADRA1A, MTHFD2L, MYO1D, PRR16, TMEM44, DBN1, PRKCI, CSRNP3, SGCD, PDE1C, TCAF1, MAMDC4, DCAF12, LMO7, IL17RD, ANK3, ADGRA3, ROBO1, GPR63, DENND1A, COBLL1, FZD5, LAMB1, SMIM15, GGT5, KITLG, PLEKHA6, LYPD6, GIPC2, ATP2B4, PROSER1, HNRNPD, EPHA7, GUCY1A2, FN3K, DDIT4L, TTC28, P4HA2, CPE, MCF2L, PYGO1, NFIB, ALDH1A2, ZBED11, PRDM5, SOX12, TNRC6B, LRP1, ALCAM, PBX3, CCDC138, ZBTB44, TEAD1, PDZRN3, POSTN, PIP5K1B

Column: pone.0193552.s009.xlsx-sheet1-Unnamed_10
Genes (161): SGMS1, NFE2L2, APOL2, SMIM14, FBXO32, USP47, ARRDC3, AHI1, GORAB, ARFIP1, KLHL24, SYNPO2, ITPR2, AFTPH, INPP4B, NIN, VMO1, SLC35A1, RHOQ, PPP2R2C, MATR3, LANCL1, MAP3K2, EAPP, DARS1, STAC, ZC3H11A, CCDC47, PPTC7, AKT3, CCDC150, FGD4, SBF2, ATG4C, SS18, DNAJC25, GOSR1, KLHL28, MYCBP2, PSMC2, LNPEP, PPP2R3A, RYR2, KDM7A, ZNF354A, SLU7, PHTF1, HSPA13, ATP6V1G3, CES3, METTL5, PLA2R1, SNAP23, FOS, SLC25A32, PHAX, GNAI3, WASHC4, GOLM2, AP5M1, STK38L, TMEM100, ARB2A, CDK17, FBXL3, IRAK4, USP16, PTBP2, UFSP2, SLTM, CHD2, NIBAN1, NGLY1, HEATR5B, FNDC3A, TBC1D23, CCPG1, CNOT7, ZBTB1, GALC, SCARA5, MORN4, ANGEL2, CHI3L2, IFT57, TENT5A, CTSK, MTRF1L, SEL1L, LLPH, PLN, WDR89, SETD7, VMP1, RNF149, IFT25, EXOC3L4, MACF1, RPAP2, TRMT10B, FBXL5, CRBN, CDS2, FAM227B, REL, MRPL48, MCTP1, USP8, BBS7, HECA, CREBZF, ADORA2B, CH25H, CD36, MYO5A, FAP, POLK, ERO1A, MGAT4A, MTMR10, TBK1, EIF4A2, TM6SF1, NABP1, PPP1CC, ETFRF1, SAMD8, RNASE4, VPS4B, CREBRF, SRP14, FAM91A1, KDM1B, GOLGA5, PRKG1, MTR, BLZF1, SERINC3, FAR1, THAP6, CNTN4, RBM34, TATDN1, RIT1, ERBIN, PTPN12, TMEM161B, UHMK1, ITPR1, EHHADH, GTF2H2C, RASA2, CCDC126, MBNL1, MAPK6, BBS4, TUT7, RORA, SNX2, CLIP1, TMX4

Column: pone.0193552.s009.xlsx-sheet1-Unnamed_11
Genes (134): MYO7A, PSMC3IP, MACROD1, RUSC1, AZU1, CDK2, RNF11, FOXM1, HDGF, H2BC12, PASK, XKR5, TONSL, SIAH2, EXOG, HBE1, GPT, DPF3, CASP2, NECAB1, MMS22L, WRN, CPXM1, ASB1, LMO2, SEMA3A, FANCA, RNF26, KIF2C, NUP210, SLC25A39, HNRNPL, RAP2A, MGME1, LRRC37A3, WDR62, SNRPA, TENT5C, ADAMTS12, MND1, POLH, EHD3, PRDX3, PLK1, HELLS, RDM1, RAD54B, IL20RB, MFAP2, KIF24, VASH2, FANCC, TICRR, MCU, ANKH, RFWD3, SACK1D, CDC25A, CIB2, DNMT3B, AMT, SKA3, FIGNL1, TPK1, AUNIP, HASPIN, CHD1L, SANBR, KIF14, SHF, PSRC1, TUBB, LRATD2, DBF4B, MRC1, CAPN5, GREB1L, MCM3, NSD2, TUBB2B, PIMREG, RAD54L, AGFG2, KIF18B, BRCA2, OIP5, SSBP3, TIFA, BRCA1, TMEM98, POLA2, ANP32B, STXBP6, NHSL3, PRTFDC1, POLE, CBX5, MCM10, BLM, ZWINT, SLC15A2, MYBL2, PRR11, WDTC1, RRM2, PCSK6, NCAM2, MDC1, RCN1, RHNO1, KAT2B, MKI67, GTSE1, RTKN2, GPR153, POLD1, CENPH, KIT, ABHD4, BCHE, CDT1, DNAJC9, UPK3B, CKAP2L, HHAT, MDK, CDCA5, GPR160, DTL, PTPRU, PRDX6, ORC1, CHAF1A, UNG
